Source: Rummagene, which extracts columns of genes from supplementary tables. Genes are given as human symbols even where the study used another organism, and not in the table's order.

Genes (1599): A2ML1 AARS1 AARS2 ABAT ABCA1 ABCA4 ABCB7 ABCC6 ABCC8 ABCC9 ABCD1 ABHD12 ABL1 ACAD8 ACAD9 ACADM ACADS ACADVL ACAT1 ACE ACO2 ACOX1 ACTA1 ACTA2 ACTB ACTC1 ACTG1 ACTN2 ACTN4 ACVR1 ACVR2B ACVRL1 ACY1 ADA ADA2 ADAM9 ADAMTS10 ADAMTS2 ADAMTSL4 ADAR ADCY1 ADCY10 ADCY6 ADD1 ADGRA3 ADGRG1 ADGRG6 ADGRV1 ADNP ADSL ADSS1 AFG3L2 AGBL5 AGK AGL AGPAT2 AGRN AGT AGTR1 AGTR2 AGXT AHI1 AHNAK2 AIFM1 AIPL1 AK2 AKAP9 ALAD ALDH18A1 ALDH1A3 ALDH3A2 ALDH7A1 ALDOB ALG13 ALG14 ALG2 ALG9 ALK ALMS1 ALS2 AMPD1 AMPD2 ANG ANK2 ANK3 ANKRD1 ANKRD11 ANO10 ANO5 ANOS1 ANXA11 AP2S1 AP3B1 AP4B1 AP4E1 AP4M1 AP4S1 AP5Z1 APC APOA1 APOB APOE APPL1 APRT APTX AR ARFGEF2 ARG1 ARHGAP24 ARHGAP31 ARHGEF10 ARHGEF15 ARHGEF9 ARID1A ARID1B ARL2BP ARL3 ARL6 ARSA ARSG ARTN ARX ASAH1 ASCC1 ASL ASPH ASPM ASS1 ATAD3A ATF6 ATL1 ATL3 ATM ATP13A2 ATP1A1 ATP1A2 ATP1A3 ATP2A1 ATP2A2 ATP2B2 ATP2B4 ATP5F1E ATP6V0A4 ATP6V1B1 ATP7A ATP7B ATPAF2 ATRX AUH B3GAT3 B3GLCT B4GALNT1 B4GAT1 B9D1 B9D2 BACE2 BAG3 BAP1 BBS1 BBS10 BBS12 BBS2 BBS4 BBS5 BBS7 BBS9 BCKDHA BCKDHB BCKDK BCOR BCS1L BDP1 BEAN1 BEST1 BHLHA9 BICD2 BIN1 BLK BLM BMP1 BMPR1A BMPR1B BMPR2 BRAF BRCA1 BRCA2 BRIP1 BSCL2 BSND BTD BTK C19orf12 C1QTNF5 C3 CA2 CA4 CABP2 CACNA1A CACNA1B CACNA1C CACNA1D CACNA1F CACNA1G CACNA1H CACNA1S CACNA2D1 CACNA2D4 CACNB2 CACNB4 CALM1 CALM2 CALM3 CALR3 CANT1 CAPN3 CAPN5 CAPRIN1 CASK CASQ1 CASQ2 CASR CAV1 CAV3 CAVIN1 CAVIN4 CBL CBS CC2D2A CCDC50 CCDC78 CCDC88C CCM2 CCT5 CD151 CD164 CD2AP CD46 CDC14A CDC73 CDH1 CDH23 CDH3 CDHR1 CDK4 CDKL5 CDKN1B CDKN2A CDY1 CEL CEP250 CEP290 CEP78 CERKL CFAP20 CFAP276 CFAP410 CFAP418 CFB CFC1 CFH CFHR1 CFHR3 CFHR5 CFI CFL2 CFTR CHAT CHCHD10 CHD2 CHD7 CHD8 CHEK2 CHKB CHM CHMP2B CHRM2 CHRNA1 CHRNA2 CHRNA4 CHRNB1 CHRNB2 CHRND CHRNE CHRNG CHST14 CHST3 CIB2 CISD2 CITED2 CLCN1 CLCN4 CLCN5 CLCNKA CLCNKB CLDN14 CLDN16 CLDN19 CLIC2 CLIC5 CLN3 CLN5 CLN6 CLN8 CLRN1 CLTCL1 CNBP CNGA1 CNGA3 CNGB1 CNGB3 CNNM4 CNTN1 CNTNAP1 CNTNAP2 COA5 COA6 COCH COG2 COL10A1 COL11A1 COL11A2 COL12A1 COL13A1 COL1A1 COL1A2 COL25A1 COL2A1 COL3A1 COL4A1 COL4A3 COL4A4 COL4A5 COL4A6 COL5A1 COL5A2 COL6A1 COL6A2 COL6A3 COL7A1 COL9A1 COL9A2 COL9A3 COLQ COQ2 COQ4 COQ7 COQ8A COQ8B COQ9 COX10 COX15 COX6A1 COX6B1 CPA6 CPAP CPLANE1 CPOX CPT1A CPT1C CPT2 CRB1 CRB2 CREBBP CRELD1 CRIPTO CRPPA CRTAP CRX CRYAB CSNK1G1 CSPP1 CSRP3 CSTB CTDP1 CTNNA1 CTNNA3 CTNS CTSD CTSF CTSK CUBN CUL3 CWC27 CYLD CYP11B2 CYP1B1 CYP21A2 CYP24A1 CYP27A1 CYP2U1 CYP4V2 CYP7B1 DAG1 DARS2 DCAF8 DCDC2 DCTN1 DCX DDB2 DDHD1 DDHD2 DEAF1 DES DGAT2 DGUOK DHCR7 DHDDS DHODH DHTKD1 DIAPH1 DICER1 DKC1 DLD DLL4 DMD DMP1 DMXL2 DNAJB11 DNAJB2 DNAJB4 DNAJB6 DNAJC19 DNAJC5 DNM1 DNM1L DNM2 DNMT1 DNMT3B DOCK6 DOK7 DOLK DPAGT1 DPM1 DPM2 DPM3 DPP6 DRAM2 DSC2 DSG2 DSP DSPP DST DTNA DVL1 DYNC1H1 DYNC2H1 DYRK1A DYSF DZIP1L ECE1 ECEL1 EDA EDARADD EDN3 EDNRA EDNRB EEF1A2 EEF2 EFEMP1 EFEMP2 EFHC1 EGR2 EHMT1 EIF2AK4 EIF2B5 EIF4A3 ELAC2 ELANE ELMOD3 ELN ELOVL4 ELOVL5 ELP1 ELP4 EMD ENG ENPP1 ENTPD1 ENTREP1 EOGT EP300 EPCAM EPM2A EPS8 EPS8L2 ERBB3 ERBB4 ERCC1 ERCC2 ERCC3 ERCC4 ERCC5 ERCC6 ERCC8 ERF ERLIN1 ERLIN2 ESCO2 ESPN ESRRB ETFDH EVC EXOSC3 EXOSC8 EXT1 EXT2 EYA1 EYA4 EYS F10 F12 F13A1 F13B F2 F5 F8 F9 FA2H FAH FAM111B FAM161A FAM20A FANCA FANCB FANCC FANCD2 FANCE FANCF FANCG FANCI FANCL FANCM FAT1 FBLN5 FBN1 FBN2 FBXO38 FECH FGD4 FGF10 FGF12 FGF14 FGF23 FGF9 FGFR1 FGFR2 FGFR3 FH FHL1 FHL2 FIG4 FKBP10 FKBP14 FKBP1B FKRP FKTN FLCN FLNA FLNC FLVCR1 FMO3 FN1 FOLR1 FOXC1 FOXD4 FOXF1 FOXG1 FOXH1 FOXI1 FOXL2 FOXP1 FOXRED1 FRAS1 FSCN2 FTCD FUS FXN FXR1 FZD4 G6PC3 G6PD GAA GABRA1 GABRB3 GABRG2 GAD1 GALC GAMT GAN GANAB GARS1 GATA3 GATA4 GATA5 GATA6 GATAD1 GATM GBA2 GBF1 GCDH GCH1 GCK GDAP1 GDF1 GDF2 GDF5 GDNF GFAP GFER GFI1 GFM1 GFPT1 GFRA1 GFRA2 GFRA3 GFRA4 GGPS1 GH1 GHR GHSR GIPC3 GJA1 GJA5 GJB1 GJB2 GJB3 GJB6 GJC2 GLA GLB1 GLDN GLE1 GLI3 GLRA1 GLRB GMPPB GNA11 GNAQ GNAT1 GNAT2 GNB4 GNE GNPTAB GOSR2 GPD1L GPHN GPR143 GPR179 GPSM2 GREB1L GRHL2 GRHPR GRID2 GRIN2A GRIN2B GRIP1 GRK1 GRM6 GRN GRXCR1 GRXCR2 GSDME GUCA1A GUCA1B GUCY2D GUSB HACD1 HAND2 HARS1 HAX1 HBA1 HBA2 HBB HCN1 HCN4 HDAC8 HEXA HEXB HFE HGF HINT1 HK1 HLCS HMBS HMGCL HNF1A HNF1B HNF4A HNRNPA1 HNRNPA2B1 HNRNPDL HNRNPU HOGA1 HOMER2 HOXA1 HOXA13 HOXD10 HPS1 HPS3 HPS4 HPS5 HPS6 HRAS HSPB1 HSPB3 HSPB8 HSPD1 HSPG2 IBA57 IDH3B IDS IDUA IFITM5 IFRD1 IFT140 IFT172 IFT27 IFT80 IGF1R IGHMBP2 IKBKG ILDR1 IMPDH1 IMPG1 IMPG2 INF2 INPP5E INPP5K INS INVS IQCB1 IQSEC2 IRX4 ISCU ISL1 ITGA7 ITPR1 ITPR3 IVD JAG1 JPH2 JUP KANSL1 KARS1 KBTBD13 KCNA1 KCNA5 KCNC3 KCND2 KCND3 KCNE1 KCNE2 KCNE3 KCNE5 KCNH2 KCNH5 KCNJ1 KCNJ10 KCNJ11 KCNJ13 KCNJ18 KCNJ2 KCNJ5 KCNJ8 KCNK17 KCNK3 KCNMA1 KCNQ1 KCNQ2 KCNQ3 KCNQ4 KCNT1 KCNV2 KCTD7 KDM5C KDM6A KIAA0586 KIAA1549 KIF11 KIF14 KIF1A KIF1B KIF1C KIF21A KIF26B KIF5A KIFBP KIT KLC2 KLC4 KLF11 KLHL3 KLHL40 KLHL41 KLHL7 KLHL9 KMT2A KMT2D KRAS KRIT1 KY L1CAM LAMA1 LAMA2 LAMA4 LAMA5 LAMB2 LAMP2 LARGE1 LCA5 LDB3 LDLR LDLRAP1 LEFTY2 LGI1 LHFPL5 LIAS LIG4 LIMS2 LIPA LITAF LMBR1 LMNA LMOD3 LMX1B LOXHD1 LPL LRAT LRMDA LRP4 LRP5 LRP6 LRPPRC LRRK2 LRSAM1 LRTOMT LTBP2 LYST LZTR1 MAB21L2 MADD MAGED2 MAK MAN2B1 MAP2K1 MAP2K2 MAP3K20 MAPT MARS1 MARVELD2 MAT1A MATR3 MAX MBD5 MBL2 MC1R MCCC1 MCCC2 MCM2 MCPH1 MCTP2 MECP2 MED12 MED13L MED17 MED25 MEF2A MEF2C MEFV MEGF10 MEN1 MERTK MET MFAP5 MFN2 MFRP MFSD8 MIB1 MID1 MITF MKKS MKS1 MLC1 MLH1 MLYCD MMAA MMADHC MME MOCOS MOCS1 MOCS2 MORC2 MPDZ MPV17 MPZ MRE11 MRPL3 MRPL44 MRPS16 MRPS22 MSH2 MSH6 MSRB3 MSTN MTHFR MTM1 MTMR2 MTO1 MTOR MTPAP MTRFR MTTP MUC1 MUSK MUTYH MVK MYBPC1 MYBPC3 MYF6 MYH11 MYH14 MYH2 MYH3 MYH6 MYH7 MYH8 MYH9 MYL1 MYL2 MYL3 MYLK MYLK2 MYO15A MYO18B MYO1E MYO3A MYO6 MYO7A MYO9A MYOC MYOG MYOM1 MYOT MYOZ2 MYPN NAGLU NALCN NBN NDE1 NDP NDRG1 NDUFA1 NDUFS1 NDUFS2 NDUFS4 NDUFS7 NDUFS8 NDUFV1 NEB NEBL NEDD4L NEFH NEFL NEK1 NEK8 NEUROD1 NEXN NF1 NF2 NGF NHERF1 NHLRC1 NIPA1 NIPBL NKX2-1 NKX2-5 NKX2-6 NLGN3 NLGN4X NLRP3 NMNAT1 NNT NOD2 NODAL NOG NOS1AP NOTCH1 NOTCH2 NOTCH3 NPC1 NPHP1 NPHP3 NPHP4 NPHS1 NPHS2 NPPA NR2E3 NR2F1 NR3C2 NRAS NRG1 NRG3 NRL NRTN NRXN1 NSD1 NSUN2 NT5C2 NTRK1 NUP93 NYX OAT OBSCN OBSL1 OCA2 OCRL OFD1 OPA1 OPA3 OPHN1 OPTN ORAI1 OSBPL2 OSGEP OTOA OTOF OTOG OTOGL OTX2 P2RX2 P3H1 PAFAH1B1 PAH PALB2 PAPSS2 PARK7 PAX2 PAX3 PAX4 PAX6 PAX7 PCARE PCCA PCCB PCDH15 PCDH19 PCSK9 PDCD10 PDE6A PDE6B PDE6C PDE6G PDGFRA PDHA1 PDK3 PDLIM3 PDX1 PDYN PDZD7 PEX1 PEX10 PEX12 PEX2 PEX26 PEX5 PEX6 PEX7 PFN1 PGAP1 PHF6 PHKA1 PHOX2B PHYH PIEZO2 PIGA PIGL PIGN PIGQ PIK3R5 PINK1 PIP5K1C PITPNM3 PITX1 PITX2 PJVK PKD1 PKD2 PKHD1 PKP1 PKP2 PKP4 PLCB1 PLCE1 PLEC PLEKHG4 PLEKHG5 PLN PLOD1 PLOD2 PLP1 PMM2 PMP2 PMP22 PMS2 PNKP PNPLA2 PNPLA6 PNPO PNPT1 POC1B PODXL POGLUT1 POGZ POLD1 POLE POLG POLG2 POLH POLR1C POLR1D POMGNT1 POMGNT2 POMK POMT1 POMT2 POPDC1 POPDC3 PORCN POU1F1 POU3F4 POU4F3 PPIB PPOX PPT1 PRCD PRDM12 PRDM13 PRDM16 PRDM5 PREPL PRICKLE1 PRICKLE2 PRKAG2 PRKAR1A PRKCG PRKCSH PRKG1 PRKN PROM1 PRPF3 PRPF31 PRPF4 PRPF6 PRPF8 PRPH PRPH2 PRPS1 PRRT2 PRSS1 PRUNE1 PRX PSEN1 PSEN2 PSMB8 PSPN PSTPIP1 PTCH1 PTEN PTPN11 PTPRQ PTRH2 PTS PUS1 PYGM PYROXD1 QARS1 RAB28 RAB7A RAD21 RAD51C RAD51D RAF1 RAI1 RANGRF RAPSN RASA1 RASA2 RAX RAX2 RB1 RBFOX1 RBM20 RBM7 RBM8A RBP3 RBPJ RCBTB1 RD3 RDH12 RDH5 RDX RECQL4 REEP1 REEP2 REEP6 RELN REN RET RETREG1 RGR RHO RIMS1 RIPOR2 RIT1 RLBP1 ROM1 ROR1 RP1 RP1L1 RP2 RP9 RPE65 RPGR RPGRIP1 RPGRIP1L RPH3A RPSA RRAS RRM2B RS1 RTN2 RTN4IP1 RYR1 RYR2 S1PR2 SACS SAG SALL1 SALL4 SAMD11 SBDS SBF1 SBF2 SCAPER SCARB2 SCN10A SCN11A SCN1A SCN1B SCN2A SCN2B SCN3A SCN3B SCN4A SCN4B SCN5A SCN8A SCN9A SCNN1A SCNN1B SCNN1G SCO1 SCO2 SDCCAG8 SDHA SDHAF1 SDHAF2 SDHB SDHC SDHD SEC23B SEC61A1 SELENON SEMA3A SEMA3C SEMA3D SEMA3E SEMA4A SEPTIN9 SERPINA1 SERPINA10 SERPINB6 SERPINC1 SERPINF1 SERPING1 SERPINH1 SETX SF3B4 SGCA SGCB SGCD SGCE SGCG SGPL1 SGSH SH2D1A SH3TC2 SHOC2 SHOX SIGMAR1 SIL1 SIX1 SIX5 SKI SLC12A1 SLC12A3 SLC12A6 SLC16A2 SLC17A8 SLC18A3 SLC19A3 SLC1A3 SLC22A12 SLC22A4 SLC22A5 SLC24A1 SLC24A5 SLC25A1 SLC25A12 SLC25A19 SLC25A20 SLC25A22 SLC25A3 SLC25A4 SLC25A46 SLC26A1 SLC26A2 SLC26A4 SLC26A5 SLC2A1 SLC2A10 SLC2A2 SLC2A9 SLC33A1 SLC34A1 SLC34A3 SLC38A8 SLC3A1 SLC45A2 SLC4A1 SLC52A2 SLC52A3 SLC5A7 SLC6A5 SLC7A14 SLC7A9 SLC9A6 SLMAP SLX4 SMAD1 SMAD3 SMAD4 SMAD6 SMAD9 SMARCA2 SMARCA4 SMARCAL1 SMARCB1 SMARCE1 SMC1A SMC3 SMN1 SMN2 SMPX SNAP25 SNCA SNRNP200 SNTA1 SOD1 SORD SOS1 SOS2 SOX10 SOX11 SOX2 SP7 SPART SPAST SPATA7 SPEG SPG11 SPG21 SPG7 SPINK1 SPRED1 SPTAN1 SPTBN2 SPTBN4 SPTLC1 SPTLC2 SQSTM1 SRPX2 SRY ST3GAL3 ST3GAL5 STAC3 STAP1 STAT3 STIL STIM1 STK11 STRA6 STRC STX11 STXBP1 STXBP2 SURF1 SVIL SYN1 SYNE1 SYNE2 SYNE4 SYT14 SYT2 TAB2 TACO1 TARDBP TAT TBC1D24 TBK1 TBX1 TBX15 TBX19 TBX20 TBX3 TBX5 TCAP TCF4 TCF7L2 TCOF1 TCTN2 TDP1 TECPR2 TECTA TEK TENM3 TERT TFAP2B TFG TGDS TGFB1 TGFB2 TGFB3 TGFBR1 TGFBR2 TGFBR3 TGM1 TGM6 THBD THPO THRB TIA1 TIMP3 TJP2 TK2 TMC1 TMEM107 TMEM126A TMEM132E TMEM216 TMEM231 TMEM38B TMEM43 TMEM67 TMEM70 TMIE TMPO TMPRSS3 TNFRSF1A TNNC1 TNNI2 TNNI3 TNNI3K TNNT1 TNNT2 TNNT3 TNPO3 TNXB TOPBP1 TOPORS TOR1A TOR1AIP1 TP53 TPM1 TPM2 TPM3 TPP1 TPRN TRAPPC11 TRAPPC9 TRDN TRIM2 TRIM32 TRIM63 TRIOBP TRIP4 TRMU TRPC6 TRPM1 TRPM4 TRPS1 TRPV4 TSC1 TSC2 TSEN54 TSFM TSHR TSPAN12 TSPEAR TTBK2 TTC21B TTC8 TTLL5 TTN TTPA TTR TUBA1A TUBA4A TUBB3 TUBB4A TUFM TULP1 TWIST1 TWNK TXNRD2 TYMP TYR TYRP1 UBA1 UBA5 UBE3A UBQLN2 UGT1A1 UMOD UNC119 UNC13A UNC13D UNC45B UPF3B UQCRB UROC1 UROD UROS USB1 USH1C USH1G USH2A USP8 VAMP1 VAPB VCAN VCL VCP VDR VHL VIPAS39 VMA21 VPS13A VPS13B VPS33B VPS45 VRK1 VSX2 VWF WARS1 WAS WASHC5 WBP2 WDR19 WDR48 WDR62 WFS1 WHRN WNK1 WNK4 WNT1 WNT3 WNT5A WNT7A WT1 XDH XK XPA XPC XRCC2 YARS1 YWHAE ZBTB42 ZC4H2 ZDHHC9 ZEB2 ZFHX2 ZFPM2 ZFYVE26 ZFYVE27 ZIC3 ZNF408 ZNF469 ZNF592
Column: 12967_2025_6069_MOESM2_ESM.xlsx-Additional_File_2B-Unnamed_0

Genes (9): ABCA4 BBS1 CEP290 CFTR CHM CLRN1 OFD1 PRPF31 USH2A
Column: 12967_2025_6069_MOESM2_ESM.xlsx-Additional_File_2C-Gene

Genes (77): ABCA4 ACTA1 ADGRV1 AIPL1 ALMS1 ATRX BBS1 BRCA1 BRCA2 BTK CAPN3 CDH23 CDKN2A CEP290 CERKL CFTR CHM CLCN1 COL1A1 COL4A5 COL6A1 COL6A2 CRX CYP21A2 DHCR7 DMD EDNRB EYS F9 FAM161A FBN1 FKRP FSCN2 GALC GJB1 GJB2 HMBS KCNE5 LDLR MECP2 MEFV MERTK MLH1 MPZ MSH2 MSH6 MTM1 NOTCH3 NPHS1 NSD1 PCCA PKD1 PKHD1 PMS2 POLG POMGNT1 PROM1 PRPF31 PRPF8 PRPH2 PTPN11 RDH12 RET RHO RPGR RYR2 SALL4 SCN1A SDHB SDHC SDHD SLC2A1 SYNE1 SYNE2 TK2 USH2A VPS13A
Column: 12967_2025_6069_MOESM3_ESM.xlsx-Validation_cases-Unnamed_4

Genes (882): AARS1 ABCA1 ABCA4 ABCC6 ABCC8 ABCC9 ABCD1 ABHD12 ACAD8 ACADM ACADS ACADVL ACAT1 ACE ACTA1 ACTA2 ACTB ACTC1 ACTG1 ACTN2 ACTN4 ACVRL1 ACY1 ADA ADA2 ADAMTS2 ADAMTSL4 ADD1 ADGRV1 AFG3L2 AGL AGT AGTR1 AGTR2 AIPL1 AK2 AKAP9 ALAD ALDH3A2 ALDOB ALK ALMS1 ALS2 AMPD1 ANK2 ANK3 ANKRD1 ANO10 ANO5 ANOS1 AP2S1 AP4B1 AP4E1 AP4M1 AP4S1 AP5Z1 APC APOA1 APOB APOE APTX AR ARFGEF2 ARG1 ARHGEF10 ARHGEF9 ARID1A ARID1B ARL6 ARSA ARTN ARX ASL ASPH ASS1 ATL1 ATM ATP13A2 ATP1A3 ATP2A2 ATP2B2 ATP6V0A4 ATP6V1B1 ATP7B ATPAF2 ATRX AUH B3GAT3 B3GLCT BACE2 BAG3 BAP1 BBS1 BBS10 BBS12 BBS2 BCKDHA BCKDHB BCS1L BEAN1 BEST1 BLK BMP1 BMPR1A BMPR1B BMPR2 BRAF BRCA1 BRCA2 BRIP1 BSCL2 BSND BTD BTK C19orf12 C1QTNF5 C3 CA4 CACNA1A CACNA1B CACNA1C CACNA1D CACNA1F CACNA2D1 CACNB2 CACNB4 CALM1 CALM2 CALR3 CANT1 CAPN3 CASQ2 CASR CAV1 CAV3 CBL CBS CC2D2A CCDC88C CCM2 CCT5 CD46 CDH1 CDH23 CDHR1 CDK4 CDKL5 CDKN2A CEL CEP250 CEP290 CERKL CFB CFH CFHR1 CFHR3 CFHR5 CFI CFL2 CFTR CHEK2 CHM CHMP2B CHRNE CHST14 CHST3 CIB2 CISD2 CLCN1 CLDN14 CLIC2 CLN3 CLN5 CLN6 CLN8 CLRN1 CNBP CNGA1 CNGA3 CNGB1 CNGB3 CNTNAP2 COG2 COL10A1 COL11A2 COL1A1 COL1A2 COL2A1 COL3A1 COL4A1 COL4A3 COL4A4 COL4A5 COL5A1 COL5A2 COL6A1 COL6A2 COL6A3 COQ2 COQ8A COQ9 COX10 COX15 CPOX CPT1A CPT2 CRB1 CRTAP CRX CRYAB CSRP3 CSTB CTSD CTSF CTSK CYP11B2 CYP21A2 CYP27A1 CYP7B1 DARS2 DCTN1 DCX DDB2 DES DGUOK DHCR7 DMD DNAJB2 DNAJB6 DNAJC5 DNM2 DNMT3B DOLK DPP6 DSC2 DSG2 DSP DTNA DVL1 DYNC1H1 DYRK1A DYSF ECE1 EDA EDARADD EDN3 EDNRA EDNRB EFEMP2 EGR2 EHMT1 EIF2B5 ELANE ELN ELP4 EMD ENG ENPP1 ENTPD1 EP300 EPCAM EPM2A ERCC1 ERCC2 ERCC3 ERCC4 ERCC5 ERCC6 ERCC8 ERF ERLIN2 ESPN ESRRB ETFDH EXT1 EXT2 EYA1 EYA4 EYS F10 F12 F13A1 F13B F2 F5 F8 F9 FA2H FAH FAM161A FANCA FANCB FANCC FANCD2 FANCE FANCF FANCG FANCI FANCL FANCM FBLN5 FBN1 FBN2 FECH FGD4 FGF14 FGFR1 FGFR2 FGFR3 FH FHL1 FHL2 FIG4 FKBP10 FKBP14 FKBP1B FKRP FKTN FLNA FLNC FMO3 FOLR1 FOXG1 FOXI1 FOXL2 FSCN2 FTCD FXN G6PC3 G6PD GAA GALC GATA3 GATA4 GCDH GCH1 GCK GDAP1 GDNF GFAP GFER GFI1 GFM1 GFRA1 GFRA2 GFRA3 GFRA4 GH1 GHR GHSR GIPC3 GJA1 GJA5 GJB1 GJB2 GJB3 GJB6 GJC2 GLA GLI3 GLRA1 GLRB GNA11 GNAQ GPD1L GPHN GPSM2 GRN GRXCR1 GUCA1A GUCA1B GUCY2D HAX1 HBA1 HBA2 HBB HCN1 HCN4 HEXA HGF HK1 HLCS HMBS HMGCL HNF1A HNF1B HNF4A HOXA1 HRAS HSPB1 HSPB3 HSPB8 HSPD1 HSPG2 IDS IDUA IFITM5 IFRD1 IGF1R IGHMBP2 IKBKG ILDR1 IMPDH1 INS INVS ITPR1 IVD JAG1 JPH2 JUP KARS1 KBTBD13 KCNA1 KCNA5 KCNC3 KCND3 KCNE1 KCNE2 KCNE3 KCNH2 KCNJ10 KCNJ11 KCNJ2 KCNJ5 KCNJ8 KCNK3 KCNQ1 KCNQ2 KCNQ3 KCTD7 KDM5C KIF1A KIF1B KIF5A KIFBP KLF11 KMT2A KMT2D KRAS KRIT1 L1CAM LAMA2 LAMA4 LAMB2 LAMP2 LCA5 LDB3 LDLR LHFPL5 LITAF LMNA LOXHD1 LPL LRAT LRP6 LRPPRC LRRK2 LRSAM1 LRTOMT MADD MAN2B1 MAP2K1 MAP2K2 MARVELD2 MAT1A MAX MBD5 MBL2 MC1R MCCC1 MCCC2 MECP2 MED17 MED25 MEF2A MEF2C MEFV MEN1 MERTK MFN2 MFRP MFSD8 MIB1 MID1 MKKS MLC1 MLH1 MMAA MMADHC MPDZ MPZ MRPS16 MSH2 MSH6 MSRB3 MSTN MTM1 MTMR2 MTPAP MTTP MUTYH MVK MYBPC3 MYH11 MYH6 MYH7 MYL2 MYL3 MYLK MYLK2 MYO15A MYO3A MYO6 MYO7A MYOG MYOT MYOZ2 MYPN NAGLU NDRG1 NDUFS1 NDUFS2 NDUFS4 NDUFS7 NDUFS8 NDUFV1 NEB NEBL NEFL NEUROD1 NEXN NF1 NF2 NIPA1 NIPBL NKX2-1 NKX2-5 NLGN3 NLGN4X NLRP3 NMNAT1 NOD2 NOS1AP NOTCH1 NOTCH3 NPC1 NPHP1 NPHP3 NPHP4 NPHS1 NPHS2 NPPA NR2E3 NR3C2 NRAS NRG1 NRG3 NRL NRTN NRXN1 NSD1 OAT OBSL1 OFD1 OPA1 OPHN1 OTOA OTOF P3H1 PAFAH1B1 PAH PALB2 PAPSS2 PARK7 PAX3 PAX4 PAX6 PCARE PCCA PCCB PCDH15 PCDH19 PCSK9 PDCD10 PDE6A PDE6B PDE6C PDLIM3 PDX1 PDYN PDZD7 PEX7 PHOX2B PHYH PIK3R5 PINK1 PITX2 PJVK PKD1 PKD2 PKHD1 PKP1 PKP2 PKP4 PLEC PLEKHG4 PLEKHG5 PLN PLOD1 PLOD2 PLP1 PMM2 PMP22 PMS2 PNKP PNPLA2 PNPLA6 POLD1 POLE POLG POLG2 POLH POLR1C POLR1D POMGNT1 POMT1 POMT2 POU1F1 PPIB PPOX PPT1 PRCD PRKAG2 PRKCG PRKN PROM1 PRPF3 PRPF31 PRPF8 PRPH2 PRPS1 PRRT2 PRX PSEN1 PSEN2 PSPN PSTPIP1 PTCH1 PTEN PTPN11 PTPRQ PTS PUS1 PYGM RAB28 RAB7A RAD51C RAD51D RAF1 RB1 RBM20 RBP3 RD3 RDH12 RDX RECQL4 REEP1 RELN RET RGR RHO RIT1 RLBP1 ROM1 RP1 RP1L1 RP2 RP9 RPE65 RPGR RPGRIP1 RPSA RRM2B RS1 RYR1 RYR2 SACS SAG SAMD11 SBF2 SCN10A SCN1A SCN1B SCN2B SCN3B SCN4B SCN5A SCNN1A SCNN1B SCNN1G SCO1 SCO2 SDHA SDHAF1 SDHAF2 SDHB SDHC SDHD SEC23B SEMA3A SEMA3C SEMA3D SERPINA1 SERPINA10 SERPINB6 SERPINC1 SERPINF1 SERPING1 SERPINH1 SETX SGCA SGCB SGCD SGCE SGCG SGSH SH3TC2 SHOC2 SHOX SLC12A1 SLC16A2 SLC19A3 SLC1A3 SLC22A5 SLC25A20 SLC25A3 SLC25A4 SLC26A2 SLC26A4 SLC26A5 SLC2A1 SLC2A10 SLC2A2 SLC33A1 SLC34A1 SLC3A1 SLC4A1 SLC5A7 SLC6A5 SLC7A9 SLC9A6 SLX4 SMAD3 SMARCA4 SMARCB1 SMARCE1 SMN1 SMN2 SNCA SNRNP200 SNTA1 SOD1 SOS1 SOX10 SOX11 SP7 SPART SPAST SPG11 SPG21 SPG7 SPRED1 SPTBN2 SPTLC1 STAT3 STK11 STRC STX11 STXBP2 SURF1 SYNE1 SYNE2 SYT14 TACO1 TARDBP TAT TBC1D24 TBX19 TCAP TCF4 TCF7L2 TCOF1 TDP1 TECTA TERT TGFB1 TGFB2 TGFB3 TGFBR1 TGFBR2 TGFBR3 TGM1 TGM6 THBD THRB TIMP3 TK2 TMC1 TMEM38B TMEM43 TMIE TMPO TMPRSS3 TNFRSF1A TNNC1 TNNI3 TNNT1 TNNT2 TNXB TOPORS TP53 TPM1 TPM2 TPM3 TPP1 TPRN TRAPPC9 TRIOBP TRMU TRPM4 TRPS1 TRPV4 TSC1 TSC2 TSHR TTBK2 TTN TTPA TTR TUBA1A TUFM TULP1 TWIST1 UBE3A UGT1A1 UNC119 UNC13D UQCRB UROC1 UROD UROS USB1 USH1C USH1G USH2A VCAN VCL VCP VHL VPS13A VPS45 VWF WAS WASHC5 WFS1 WHRN WNK1 WNK4 WNT1 WNT5A WT1 XPA XPC XRCC2 YARS1 YWHAE ZEB2 ZFYVE26 ZFYVE27 ZNF408 ZNF469 ZNF592
Column: 12967_2025_6069_MOESM7_ESM.xlsx-D1-Gen_symbol

Paper: PMC11748347 (part 1 of 2)
